Paper: PMC8498581
Gene lists read by software from the paper's tables and supplementary files (Rummagene). Names were converted to human gene symbols, whatever the organism studied; row order is not kept.

Column: Table_1.xlsx-Tab2-Unnamed_1
Caption: (10) and MyCancerGenome (11). Unspecific drugs such as Tretinoin or Cabazitaxel were excluded ( **Supplementary Table 1**)  Click here for additional data file
Genes (220): ABCB1, ABCC10, ABCC3, ABL1, AGR2, AKT1, AKT2, AKT3, ALCAM, ALDH1A2, ALK, APC, AR, ARAF, AREG, ASNS, ATM, ATR, AURKA, B2M, BAP1, BARD1, BCL2L11, BIRC5, BIRC7, BRAF, BRCA1, BRCA2, BRD2, BRD3, BRD4, BTK, CALR, CASP8, CBLC, CCND1, CCND2, CCND3, CCNE1, CD274, CD44, CDK12, CDK4, CDK6, CDKN1A, CDKN1B, CDKN2A, CDKN2B, CFLAR, CHEK1, CIP2A, CRBN, CRKL, CSF1R, CTLA4, CTNNB1, CXCR4, DDR2, DDX43, DEFA1, DKK1, DNMT1, DNMT3A, DUSP6, EGF, EGFR, EPHB4, ERBB2, ERBB3, ERBB4, ERCC2, EREG, ERG, ERRFI1, ESR1, EWSR1, EZH2, FANCC, FBXW7, FGF2, FGF3, FGFR1, FGFR2, FGFR3, FLCN, FLT3, FOS, FOXP3, GAS6, GATA2, GNA11, GNAQ, GNAS, GSTP1, HAVCR2, HGF, HLA-C, HLA-DRA, HMOX1, HRAS, HSPA5, HSPB1, HSPH1, IDH1, IDH2, IGF1R, IGF2, JAK1, JAK2, JUN, KDR, KIT, KMT2A, KRAS, LRP1B, MAGEH1, MAP2K1, MAP2K2, MAPK1, MAPK3, MCL1, MDM2, MERTK, MET, MGMT, MITF, MMP2, MMP9, MPL, MRE11, MSH2, MSH6, MTAP, MTHFR, MTOR, MYC, MYCL, MYCN, MYD88, NF1, NF2, NOTCH1, NPM1, NQO1, NRAS, NRG1, NT5C2, NT5E, NTRK1, NTRK2, NTRK3, PALB2, PBK, PDCD4, PDGFRA, PDGFRB, PIK3CA, PIK3CB, PIK3R1, PML, PMS2, POLD1, POLE, POU5F1, PROM1, PTCH1, PTEN, PTGS2, PTP4A3, PTPRB, PTPRD, RAC1, RAD23B, RAD50, RAF1, RASA1, RB1, RET, RHEB, RICTOR, RIT1, RNF43, ROS1, RRM1, RRM2, RSF1, RSPO2, RUNX1, SF3B1, SGK1, SIRT1, SLFN11, SMAD4, SMARCA4, SMARCB1, SMO, SOX10, STAG2, STAG3, STK11, STMN1, SYK, TBK1, TFF3, TIMP1, TLK2, TMPRSS2, TOP1, TOP2A, TP53, TSC1, TSC2, TUBB3, TYMS, VEGFA, VHL, WT1, XRCC1, ZEB1, ZNRF3

Column: Table_1.xlsx-Tab2-Unnamed_12
Caption: (10) and MyCancerGenome (11). Unspecific drugs such as Tretinoin or Cabazitaxel were excluded ( **Supplementary Table 1**)  Click here for additional data file
Genes (313): ABL1, ACVR1, AGO2, AKT1, AKT2, AKT3, ALK, AMER1, APC, AR, ARAF, ARID1A, ARID1B, ARID2, ARID5B, ASXL1, ASXL2, ATM, ATR, ATRX, AURKA, AURKB, AXIN1, AXIN2, AXL, B2M, BAP1, BARD1, BCL10, BCL2, BCL2L1, BCL2L11, BCL6, BCOR, BIRC3, BLM, BMPR1A, BRAF, BRCA1, BRCA2, BRD4, BRIP1, BTK, CALR, CARD11, CARM1, CASP8, CBL, CCND1, CCND2, CCND3, CCNE1, CCNQ, CDC73, CDH1, CDK12, CDK4, CDK6, CDK8, CDKN1A, CDKN1B, CDKN2A, CDKN2B, CDKN2C, CEBPA, CHEK2, CIC, CREBBP, CRLF2, CSF1R, CSF3R, CTCF, CTLA4, CTNNB1, CYSLTR2, DDIT3, DDR2, DDX41, DICER1, DIS3, DNAJB1, DNMT1, DNMT3A, DNMT3B, DOT1L, DUX4, EED, EGFR, EIF1AX, ELF3, EP300, EPAS1, EPHA3, EPHB1, ERBB2, ERBB3, ERBB4, ERCC2, ERCC3, ERCC4, ERF, ERG, ERRFI1, ESR1, ETV1, ETV6, EWSR1, EZH2, FANCA, FANCC, FAT1, FBXW7, FGF19, FGFR1, FGFR2, FGFR3, FGFR4, FLI1, FLT3, FOS, FOXA1, FOXL2, FOXO1, FOXP1, FUBP1, GATA1, GATA2, GATA3, GLI1, GNA11, GNAQ, GNAS, GRIN2A, H1-2, H3C2, HLA-A, HLA-B, HNF1A, HOXB13, HRAS, IDH1, IDH2, IGF1R, IKBKE, IKZF1, IL7R, INPP4B, IRS2, JAK1, JAK2, JAK3, JUN, KDM5A, KDM5C, KDM6A, KDR, KEAP1, KIT, KLF4, KLF5, KMT2A, KMT2C, KMT2D, KNSTRN, KRAS, LATS1, LATS2, MAP2K1, MAP2K2, MAP2K4, MAP3K1, MAPK1, MAX, MDM2, MDM4, MED12, MEF2B, MEN1, MET, MGA, MITF, MLH1, MPL, MSH2, MSH3, MSH6, MTOR, MYC, MYCN, MYD88, MYOD1, NCOR1, NF1, NF2, NFE2L2, NFKBIA, NKX2-1, NOTCH1, NOTCH2, NPM1, NRAS, NSD1, NSD2, NTRK1, NTRK2, NTRK3, NUP93, PAK1, PAK5, PALB2, PARP1, PAX5, PAX8, PBRM1, PDGFRA, PDGFRB, PIK3C2G, PIK3CA, PIK3CB, PIK3CD, PIK3R1, PIK3R2, PIK3R3, PIM1, PLCG2, PML, PMS1, PMS2, POLE, PPM1D, PPP2R1A, PPP6C, PRDM1, PREX2, PRKACA, PTCH1, PTEN, PTPN11, PTPRD, PTPRT, RAB35, RAC1, RAD21, RAD50, RAD51C, RAD51D, RAD54L, RAF1, RASA1, RB1, RBM10, REL, RET, RHEB, RHOA, RICTOR, RIT1, RNF43, ROS1, RRAS2, RUNX1, RYBP, SDHA, SDHB, SDHC, SETD2, SF3B1, SHOC2, SHQ1, SMAD2, SMAD3, SMAD4, SMARCA4, SMARCB1, SMO, SOS1, SOX17, SOX9, SPEN, SPOP, SRC, SRSF2, SSX1, SSX2, SSX4, STAG2, STAT3, STAT5B, STK11, TCF3, TCF7L2, TERT, TET1, TET2, TGFBR1, TGFBR2, TMPRSS2, TNFAIP3, TOP1, TP53, TP53BP1, TP63, TSC1, TSC2, TSHR, U2AF1, VEGFA, VHL, WT1, WWTR1, XPO1, XRCC2, YAP1

Column: Table_1.xlsx-Tab3-Unnamed_2
Caption: (10) and MyCancerGenome (11). Unspecific drugs such as Tretinoin or Cabazitaxel were excluded ( **Supplementary Table 1**)  Click here for additional data file
Genes (153): ABL1, ABL2, AGR2, AKT1, AKT2, ALCAM, ALK, APC, ARID1B, ARID2, ARID5B, ASXL1, ATM, ATR, ATRX, AXIN1, AXIN2, BAP1, BCL6, BCOR, BRAF, BRCA1, BRCA2, BRIP1, CD38, CD44, CDK12, CDKN1A, CDKN2C, CHEK1, CHEK2, CREBBP, CSF3R, CTCF, CTNNB1, CYP19A1, CYSLTR2, DICER1, DIS3, DNMT1, DNMT3A, DOT1L, EED, EIF1AX, ELF3, EPHB1, ERBB2, ERBB3, ERBB4, ERCC3, ERF, ERG, ESR1, ETV1, FAT1, FGFR2, FLT4, FOXP3, GNAS, GRIN2A, H1-2, HDAC5, HDAC8, HRAS, HSPH1, IGF1R, IL2RA, IL2RG, IL7R, IRS2, JAK1, JUN, KDM5A, KDM6A, KDR, KEAP1, KMT2A, KMT2C, KMT2D, KRAS, LCK, LRP1B, LYN, MAP3K1, MEF2B, MEN1, MET, MGA, MITF, MMP2, MSH2, NF1, NF2, NOTCH2, NRAS, NSD1, NT5E, NTRK3, NUP93, PAK5, PDCD1, PDCD4, PDGFRB, PIK3C2G, PIK3CA, PIK3CB, PIK3CD, PIK3CG, PIK3R1, PMS1, POLE, PPM1D, PPP2R1A, PPP6C, PTCH1, PTEN, PTPRB, PTPRD, PTPRT, RAD23B, RARA, RASA1, RB1, ROS1, RSF1, SETD2, SF3B1, SHQ1, SLC6A2, SMARCA4, SOS1, SPOP, SRC, SRSF2, SSTR2, STAG2, STAG3, STAT5B, SYK, TBK1, TCF3, TEK, TERT, TET1, TGFBR2, TOP2A, TP53, TP53BP1, TSHR, VEGFA, WT1, YES1, ZNRF3

Column: Table_1.xlsx-Tab6-link_https_www_ncbi_nlm_nih_gov_pmc_articles_PMC4243044_bin_NIHMS633017-supplement-15_xlsx
Caption: (10) and MyCancerGenome (11). Unspecific drugs such as Tretinoin or Cabazitaxel were excluded ( **Supplementary Table 1**)  Click here for additional data file
Genes (36): AGK, AKAP13, ALK, AP3B1, BRAF, CCDC6, CCER1, CLRN3, ERC1, ETV6, FAM114A2, FGFR2, FKBP15, GTF2IRD1, IGF2BP3, IRF2BP2, MACF1, MET, MKRN1, NCOA4, NKAIN2, NTRK1, NTRK3, PAX8, PPARG, RBPMS, RET, SND1, SPECC1L, SQSTM1, SSBP2, STRN, TFG, TG, UACA, VCL

Column: Table_1.xlsx-Tab6-Unnamed_2
Caption: (10) and MyCancerGenome (11). Unspecific drugs such as Tretinoin or Cabazitaxel were excluded ( **Supplementary Table 1**)  Click here for additional data file
Genes (29): AGK, ALK, ANK3, AP3B1, BRAF, CCNY, ERC1, FAM114A2, FGFR2, LTK, MACF1, MET, MKRN1, NTRK1, NTRK3, OFD1, PAX8, PPARG, RBPMS, RET, SND1, SPECC1L, SQSTM1, SSBP2, STRN, SVOPL, TAF3, TFG, THADA
